Paper: PMC13624266
Source: Rummagene, which extracts columns of genes from supplementary tables. Genes are given as human symbols even where the study used another organism, and not in the table's order.

Column: 41423_2026_1455_MOESM1_ESM.pdf-8-FN1
Genes (7): IL10 F13A1 KLRG1 ARG1 ARG2 MRC1 ITGA2B
